Paper: PMC3740714
Gene lists read by software from the paper's tables and supplementary files (Rummagene). Names were converted to human gene symbols, whatever the organism studied; row order is not kept.

Column: nihms447458.nxml--Gene
Caption: 99 of 101 are reported after excluding two not in Hardy-Weinberg equilibrium, are in **Table 2**  List of genes and single nucleotide polymorphisms studiedKCNN3EPHX1CYP1B1UGT1A1OXTRHMGCRLNPEPNR3C1HAVCR2C2ENPP1IGFBP3DEFA6DEFA4DEFA5ABCA1PTGS1TRAF2MBL2CYP2E1DHCR7PGRAPOA5APOA1VDRINFGIGF1RTP53CRHR1BPICYP24A1DACH2ZIC3
Genes (32): ABCA1 APOA1 APOA5 BPI C2 CRHR1 CYP1B1 CYP24A1 CYP2E1 DACH2 DEFA4 DEFA5 DEFA6 DHCR7 ENPP1 EPHX1 HAVCR2 HMGCR IGF1R IGFBP3 KCNN3 LNPEP MBL2 NR3C1 OXTR PGR PTGS1 TP53 TRAF2 UGT1A1 VDR ZIC3
